Source: Rummagene, which extracts columns of genes from supplementary tables. Genes are given as human symbols even where the study used another organism, and not in the table's order.

Genes (7): PCSK9, CARM1, PRKAR2B, PON2, HSPD1, MPO, NPPC
Column: 1471-2350-11-160.nxml--Gene
Caption: size. Follow-up searches for interaction based on this overestimated effect tend to be underpowered [44,4**5**]  Positional and functional details of SNPs included in the final multivariable modelMPOPCSK9PRKAR2BNPPCPON2CARM1HSPD1

Genes (225): IRS1, CYP11B1, PTPN23, SLC4A5, INO80B, LRP2, FNDC5, MMP3, FABP2, ACE2, KCNJ13, GAMT, IFNGR2, APOE, ZPR1, SCN7A, IFNLR1, GHRL, DCAF13, MTR, CLCN6, HNRNPUL1, PDIA3, HTR6, IL4, F13A1, F10, ONECUT1, HGF, RHAG, TM2D2, CLEC11A, CCL5, SELE, COL8A2, DNMT1, TEX12, TGFB3, MTHFR, HTRA1, APOA4, SCNN1A, SELP, FGL2, PTGS1, PCSK9, TLR4, PON1, CETP, ITGA8, COL16A1, CYP11B2, KCNJ11, BDKRB2, AGTR1, PLA2G7, PFN3, SLC2A2, NPPB, APOC3, TAS2R50, F13B, ADRA2B, KITLG, LPCAT2, PPBP, SLC8A1, GLS, ALOX5AP, ABCA1, IL6, GNB3, AGT, SERPINE1, IFNAR2, ACE, ADIPOQ, CYBA, MMP1, SAA1, IL1B, THBD, TIMP1, ASIC4, F2, ATP6V1B1, F3, ALMS1, HTR2B, NPPC, CAPN3, TNFSF4, VAMP5, AVP, CRP, AGTRAP, ROS1, SPP1, SLC25A32, PF4, SYN1, ADM, SCAP, ADRB2, PLA2G2E, ZCCHC17, GABRA3, STAMBP, NOS2, FGB, DQX1, HSPB1, LTA4H, SOD3, CARM1, F5, HSPD1, STAT1, CCR3, LPL, ALOX12, LEP, PROCR, PTAFR, TFPI, MPO, NECAP1, PON3, CX3CR1, TNF, SLC25A11, GPR55, DDIT3, GJA4, PLCB2, DCTN1, PLEKHA2, SLC4A3, VAMP8, SHC1, CAPN10, CFH, THBS4, APOB, C3AR1, IL13, ITGB3, LIPC, HTRA4, LDLRAP1, FBN1, IL10, TNFRSF1B, F7, ABCA6, AXL, PLIN1, SLC19A3, PAPPA, SLC9A2, EDN1, EDNRA, TMCO4, MMP2, EDNRB, VCAM1, NPPA, NMUR1, SLC12A3, NOS3, GCG, ICAM1, MOB1A, S100PBP, IL9, MMP9, APOA5, ADPRS, TDRD6, PLG, IL22RA1, ARHGAP9, IFNGR1, EPHX2, HAL, GP1BA, IL18, PON2, CCL2, PLAUR, TNFRSF1A, USP24, LTA, GATA2, LPA, AGTR2, SERPINC1, VWF, KCNE4, F8, ECE1, CKS1B, PDE4D, RAN, LPO, IL15RA, SLC20A1, HTRA3, LDLR, PSMA6, MTHFD2, F12, ADRB1, GPC6, TNFSF10, GPR35, FABP3, ADD2, ADD1, PIK3R1, RETN, IL1A, AUP1, USF1, PRKAR2B
Column: 1471-2350-11-160-S1.XLS-Sheet_1_-_Table_1-Gene
Caption: and data validity checks. After these quality control procedures and removal of monomorphic SNPs, **1**  Additional file 1Contains a list of all SNPs (and their respective gene) investigated  Click here for file

Paper: PMC2991303
